Source: Rummagene, which extracts columns of genes from supplementary tables. Genes are given as human symbols even where the study used another organism, and not in the table's order.

Genes (81): GPI, POLR1G, TNFAIP3, ICAM5, IKBKG, CD274, ICAM1, IL4R, IRF1, ATG7, KLRC2, CEBPB, CCL20, TBK1, CD46, HLA-A, IL1B, ATG12, IL6, NFKB2, HLA-DMB, HLA-B, STING1, CD99, ARG2, NFIL3, MAPKAPK2, IFNB1, CCL5, IRF3, IFNL1, BCL3, PTPN6, TICAM1, CXCL11, RELA, IL18, NFATC2, CXCL10, IRAK2, AHR, RTRAF, CD164, SMAD5, IL6ST, NFKBIA, APP, CXCL2, IFIT2, PSMD7, NFKB1, TGFBR2, CD276, ETS1, SERPING1, C1QBP, RELB, IFNGR1, CXCL1, BST1, ITGAM, RAF1, CHUK, IFI16, IL1A, ITGA5, ATG16L1, PSMC2, IFIH1, CXCL8, ATG10, DUSP4, KLRC3, CD24, TAPBP, BCL6, RUNX1, CRADD, TRAF2, ZEB1, PLAU
Column: sph005182652st1.docx-0-Supplemental_Table_S1

Paper: PMC6158510
